Paper: PMC9259848
Gene lists read by software from the paper's tables and supplementary files (Rummagene). Names were converted to human gene symbols, whatever the organism studied; row order is not kept.

Column: Table_1.xlsx-Table_S2-Unnamed_1
Caption: Miao et al. (25). The list of these immunotherapy response datasets is displayed in **Table S1**  Click here for additional data file
Genes (408): ACAP1, AHR, ARHGAP15, ARHGAP25, ARHGAP30, ARHGAP9, B2M, BMP1, BMP10, BMP15, BMP2, BMP2K, BMP3, BMP4, BMP5, BMP6, BMP7, BMP8A, BMP8B, BMPER, BMPR1A, BMPR1B, BMPR2, CCL1, CCL11, CCL13, CCL14, CCL15, CCL16, CCL17, CCL18, CCL19, CCL2, CCL20, CCL21, CCL22, CCL23, CCL24, CCL25, CCL26, CCL27, CCL28, CCL3, CCL3L1, CCL3L3, CCL4, CCL4L1, CCL5, CCL7, CCL8, CCR1, CCR10, CCR2, CCR3, CCR4, CCR5, CCR6, CCR7, CCR8, CCR9, CCRL2, CD2, CD247, CD27, CD274, CD28, CD38, CD3D, CD3E, CD3G, CD40, CD48, CD52, CD53, CD58, CD6, CD70, CD79A, CD86, CD8A, CFH, CFHR1, CLEC2D, CORO1A, CSF1, CSF1R, CSF2, CSF2RA, CSF2RB, CSF3, CSF3R, CST7, CX3CL1, CX3CR1, CXCL1, CXCL10, CXCL11, CXCL12, CXCL13, CXCL14, CXCL16, CXCL17, CXCL2, CXCL3, CXCL5, CXCL6, CXCL8, CXCL9, CXCR1, CXCR2, CXCR3, CXCR4, CXCR5, CXCR6, CYBB, DDX4, DOCK11, DOCK2, DOK2, EPO, EPOR, EVI2B, F5, FCRL3, FCRL5, FYB1, GIMAP4, GIMAP5, GIMAP6, GIMAP7, GLYR1, GPR146, GPR171, GPR18, GPSM3, GZMA, GZMK, HACL2, HCLS1, HCST, HLA-A, HLA-B, HLA-C, HLA-DMA, HLA-DMB, HLA-DOA, HLA-DOB, HLA-DPA1, HLA-DPB1, HLA-DQA1, HLA-DQA2, HLA-DQB1, HLA-DQB2, HLA-DRA, HLA-DRB1, HLA-DRB5, HLA-E, HLA-F, HLA-G, ICOS, ICOSLG, IFFO1, IFIT1, IFIT2, IFIT3, IFNA1, IFNA10, IFNA13, IFNA14, IFNA16, IFNA17, IFNA2, IFNA21, IFNA4, IFNA5, IFNA6, IFNA7, IFNA8, IFNAR1, IFNAR2, IFNB1, IFNE, IFNG, IFNGR1, IFNGR2, IFNK, IFNL1, IFNL2, IFNL3, IFNLR1, IFNW1, IKZF1, IL10, IL10RA, IL10RB, IL11, IL11RA, IL12A, IL12B, IL12RB1, IL12RB2, IL13, IL13RA1, IL13RA2, IL15, IL15RA, IL16, IL17A, IL17B, IL17C, IL17D, IL17F, IL17RA, IL17RB, IL17RC, IL17RD, IL17RE, IL17REL, IL18, IL18BP, IL18R1, IL18RAP, IL19, IL1A, IL1B, IL1R1, IL1R2, IL1RAP, IL1RAPL1, IL1RAPL2, IL1RN, IL2, IL20, IL20RA, IL20RB, IL21, IL21R, IL22, IL22RA1, IL22RA2, IL23A, IL23R, IL24, IL25, IL26, IL27, IL27RA, IL2RA, IL2RB, IL2RG, IL3, IL31, IL31RA, IL32, IL33, IL33R, IL34, IL36A, IL36B, IL36G, IL36R, IL36RN, IL37, IL38, IL3RA, IL4, IL4I1, IL4R, IL5, IL5RA, IL6, IL6R, IL6ST, IL7, IL7R, IL9, IL9R, ILDR1, ILDR2, ILF2, ILF3, ILK, ILKAP, INPP5D, IRF4, IRF7, ISG20, ITGA4, ITK, ITM2C, KLHL6, KLRD1, KLRK1, LAT, LAX1, LCK, LCP2, LGALS9, LILRB1, LPXN, LY9, MAL, MFNG, MPEG1, MS4A1, MS4A6A, MX1, MX2, MZB1, NCF4, NCKAP1L, NECTIN3, NLRC3, NOCT, P2RY8, PAG1, PARVG, PAX5, PDCD1LG2, PIK3CD, PLAC8, PLEK, PRF1, PRKCB, PRKCQ, PTPRC, PTPRCAP, PVRIG, RIPOR2, RSAD2, SASH3, SELL, SELP, SELPLG, SH2D1A, SIRPG, SIT1, SLAMF1, SLAMF6, SPNS1, STAT4, STK10, TAP1, TARP, TBC1D10C, TBX21, TCL1A, TGFA, TGFB1, TGFB1I1, TGFB2, TGFB3, TGFBI, TGFBR1, TGFBR2, TGFBR3, TGFBRAP1, THEMIS2, TIGIT, TIPE1, TIPE2, TIPE3, TNF, TNFAIP1, TNFAIP2, TNFAIP3, TNFAIP6, TNFAIP8, TNFRSF10A, TNFRSF10B, TNFRSF10C, TNFRSF10D, TNFRSF11A, TNFRSF11B, TNFRSF12A, TNFRSF13B, TNFRSF13C, TNFRSF14, TNFRSF17, TNFRSF18, TNFRSF19, TNFRSF1A, TNFRSF1B, TNFRSF21, TNFRSF25, TNFRSF4, TNFRSF6B, TNFRSF8, TNFRSF9, TNFSF10, TNFSF11, TNFSF12, TNFSF12-TNFSF13, TNFSF13, TNFSF13B, TNFSF14, TNFSF15, TNFSF18, TNFSF4, TNFSF8, TNFSF9, TPO, TRAF3IP3, TRAT1, VAMP5, VSIR, XCL1, XCL2

Column: Table_1.xlsx-Table_S2-Unnamed_5
Caption: Miao et al. (25). The list of these immunotherapy response datasets is displayed in **Table S1**  Click here for additional data file
Genes (138): ACP5, ACSL4, ADAT2, ADPRH, AHCYL1, ANKRD10, BACH2, BANK1, BATF, BCL2L1, BLK, BTLA, CADM1, CASP1, CCL1, CCL13, CCL17, CCL22, CCR8, CD177, CD1A, CD1E, CD209, CD274, CD38, CD4, CD68, CD79A, CD79B, CD83, CD8A, CHRNA6, CHST2, CHST7, CLEC4C, CLEC5A, CMA1, CSF1, CSF2, CSF2RB, CTLA4, CTSC, CXCL13, CXCR3, CXCR5, CXCR6, CYBB, ENTPD1, ERI1, ETV7, EVI2B, FCRL1, FCRL3, FKBP1A, FUCA1, GATA3, GCNT1, GPNMB, GRSF1, GZMB, HS3ST2, HS3ST3B1, HSD17B11, HSDL2, HTATIP2, HVCN1, ICOS, IFNG, IKZF2, IL12RB2, IL1R1, IL1R2, IL21R, IL26, IL3RA, IRF7, IRF8, JAK1, KDM6B, KLRC1, KLRF1, KSR1, LAIR2, LAMP3, LAPTM4B, LAX1, LAYN, LEPROT, LGMN, LILRA4, LIMA1, LTA, LY75, MAGEH1, MEGF9, MMP9, MNDA, MS4A2, NAB1, NDFIP2, NETO2, NFAT5, NFE2L3, NLRP12, NPTN, PADI4, PDCD1, PHEX, PLD4, PMCH, PTCRA, PTPRJ, RALGPS2, RNF145, RRAGB, SELL, SLC35F2, SMAD2, SOCS2, SSH1, SSTR3, STAT4, TBX21, TFRC, THADA, TIGIT, TM4SF19, TMEM184C, TMPRSS6, TMT1A, TNFRSF18, TNFRSF4, TPSAB1, TRAF3, TRANK1, VDR, ZBTB38, ZNF282

Column: Table_1.xlsx-Table_S3-Supplementary_Table_3_List_of_2407_dysregulated_mRNAs_highly_expressed_in_Tregs
Caption: Miao et al. (25). The list of these immunotherapy response datasets is displayed in **Table S1**  Click here for additional data file
Genes (2264): AASDHPPT, ABCA12, ABCA5, ABCB10, ABCB7, ABCC10, ABCD2, ABHD13, ABHD17A, ABHD18, ABHD3, ABI1, ABRACL, ACADM, ACLY, ACP6, ACSBG2, ACTA2, ACTG2, ACTL6A, ACTL7A, ACTN3, ACTR10, ACTR3, ACTR6, ACVR1, ACVR1C, ACYP1, ADAM10, ADAMTS3, ADAR, ADAT2, ADD3, ADGRB3, ADH5, ADNP, ADNP2, ADPRM, ADSL, ADTRP, AEBP2, AFDN, AFG2B, AGA, AGGF1, AGL, AGMAT, AHCTF1, AHCYL2, AHR, AIMP1, AK3, AK6, AKAP11, AKAP9, AKIP1, AKTIP, ALDH18A1, ALDH8A1, ALDOC, ALG13, ALKBH2, ALS2CL, AMD1, AMMECR1, AMMECR1L, AMZ2, ANAPC10, ANAPC16, ANAPC4, ANKH, ANKIB1, ANKMY2, ANKRA2, ANKRD10, ANKRD12, ANKRD13C, ANKRD16, ANKRD26, ANKRD27, ANKRD34A, ANKRD36, ANKRD36C, ANKRD37, ANKRD39, ANKRD49, ANKRD55, ANKRD6, ANLN, ANP32B, ANP32E, ANXA11, ANXA7, AOPEP, AP3M2, AP3S1, AP5M1, APBB1IP, APOBEC1, APOLD1, AQP3, AR, ARF6, ARG2, ARGLU1, ARHGAP11A, ARHGEF12, ARHGEF3, ARHGEF6, ARID3B, ARID5B, ARK2N, ARL4C, ARL5B, ARL6, ARL6IP5, ARL6IP6, ARMC1, ARMC3, ARMCX3, ARPC2, ARPP19, ARRDC3, ASAH2B, ASB9, ASCC3, ASF1A, ASNSD1, ASPA, ASPM, ASXL1, ATAD1, ATAD2, ATF1, ATF2, ATG2B, ATG5, ATP23, ATP5F1A, ATP5F1C, ATP5MG, ATP5MK, ATP5PB, ATP5PD, ATP5PO, ATP8B2, ATPAF1, ATRAID, ATRNL1, ATRX, ATXN10, AURKB, AZIN1, B2M, B3GNT2, B4GALT3, BABAM2, BAG2, BARD1, BATF, BAZ1A, BCAS2, BCCIP, BCHE, BCKDHB, BCL10, BCL11B, BCL9, BDH2, BECN1, BEX3, BFSP2, BHLHE22, BHLHE40, BICD1, BICDL1, BICRAL, BIN1, BIRC2, BIRC3, BIRC5, BIRC6, BIVM, BKGD, BLOC1S4, BOLA1, BOLA3, BORCS5, BPGM, BRD8, BROX, BRS3, BSPRY, BTAF1, BTF3, BTG1, BTG3, BTN3A2, BUB1, BUB1B, BUB3, BZW1, C10orf88, C11orf58, C12orf57, C12orf75, C15orf40, C15orf61, C18orf54, C1D, C1GALT1C1, C1QBP, C1orf167, C1orf50, C1orf52, C2CD5, C2orf69, C3orf18, C5orf24, C9orf43, C9orf85, CA6, CAAP1, CAB39, CABLES1, CACNA2D1, CACYBP, CADM1, CAMK4, CAMLG, CAMSAP1, CAMTA1, CAND1, CAPN2, CAPRIN1, CAPZA1, CARD16, CARNMT1, CARS1, CASK, CASP6, CASP8, CASP8AP2, CAST, CBFA2T2, CBFB, CBLL1, CBLL2, CBX3, CCAR1, CCDC138, CCDC14, CCDC141, CCDC15, CCDC167, CCDC25, CCDC28A, CCDC34, CCDC66, CCDC71L, CCDC90B, CCDC91, CCM2, CCNA2, CCNB1, CCNB1IP1, CCNB2, CCNC, CCND2, CCNDBP1, CCNG1, CCNG2, CCNH, CCNI, CCNP, CCNT2, CCP110, CCR10, CCR4, CCR8, CCT4, CCT8, CD164, CD2, CD247, CD27, CD28, CD3D, CD3E, CD3G, CD44, CD47, CD5, CD52, CD53, CD58, CD59, CD69, CD7, CD70, CD96, CDC25C, CDC27, CDC45, CDC7, CDC73, CDCA5, CDCA7, CDIPT, CDK1, CDK17, CDK7, CDKN1B, CDKN2A, CEACAM1, CENPC, CENPE, CENPF, CENPK, CENPL, CENPM, CEP128, CEP15, CEP152, CEP20, CEP290, CEP41, CEP44, CEP55, CEP57, CEP83, CERK, CES4A, CETN3, CFAP20, CFAP44, CFAP54, CFAP68, CFAP95, CFAP97, CFLAR, CHAC2, CHCHD1, CHCHD2, CHD1, CHD2, CHEK1, CHFR, CHIC1, CHMP5, CHN1, CHORDC1, CHRNA5, CHRNA6, CHSY1, CHUK, CHURC1, CIAO2B, CIART, CIMAP3, CIP2A, CISD2, CISH, CKS2, CLDND1, CLEC2D, CLHC1, CLIC5, CLK1, CLN5, CLNK, CLNS1A, CLPP, CLPX, CLTA, CLTC, CLTRN, CMC2, CMPK1, CMTM3, CMTM6, CMTR2, CNBP, CNIH1, CNKSR2, CNOT11, CNOT7, COA5, COA6, COL5A2, COL9A2, COLGALT2, COMMD10, COMMD3, COMMD6, COMMD7, COMMD8, COPB1, COPS2, COPS4, COPS5, COPS8, COPS9, COQ3, CORO1B, COX10, COX11, COX16, COX17, COX5A, COX6A2, COX7A2, COX7A2L, COX7C, COXFA4, CPE, CPEB2, CPN1, CPNE3, CPOX, CPSF6, CRBN, CREB3L2, CRELD2, CREM, CRISP3, CRLF3, CRY1, CRYBG2, CRYZ, CRYZL1, CSAD, CSDE1, CSE1L, CSGALNACT1, CSGALNACT2, CSNK1A1, CSNK1G3, CSNK2A2, CSTPP1, CTBS, CTCF, CTLA4, CTR9, CUL3, CUL9, CUTA, CUZD1, CWC22, CXCL8, CYB5B, CYCS, CYFIP2, CYLD, CYS1, CYSRT1, CYTIP, DAAM1, DARS1, DBF4, DCAF13, DCK, DCLRE1A, DCP1B, DCP2, DCTN3, DCTN6, DCUN1D5, DDB2, DDHD1, DDIT4, DDOST, DDX21, DDX24, DDX3X, DDX46, DDX59, DDX60, DDX60L, DEGS1, DEK, DENND2D, DENND6A, DENR, DEPDC1, DGKA, DGKE, DGUOK, DHX15, DHX29, DHX36, DIAPH3, DIMT1, DIPK1A, DIRAS3, DIS3, DLD, DLG5, DLGAP5, DMAC1, DMRT2, DMTF1, DNAAF2, DNAAF4, DNAH8, DNAJA2, DNAJB1, DNAJB14, DNAJB9, DNAJC12, DNAJC18, DNAJC2, DNAJC21, DNAJC24, DNAJC9, DNM3, DNMT1, DNMT3A, DOCK10, DOCK11, DOCK8, DOCK9, DOK2, DPH3, DPH5, DPM1, DPP4, DPY30, DPYD, DR1, DSTN, DTL, DTWD1, DUSP11, DUSP16, DUSP2, DUSP28, DUSP4, DUSP5, DUT, DYNLL1, DYNLRB2, DYNLT2B, DYNLT3, E2F2, EAPP, ECHDC2, ECSCR, EDEM3, EDRF1, EED, EEF1A1, EEF2, EFCAB7, EGR1, EGR3, EGR4, EHBP1, EID1, EID2B, EIF1AX, EIF1B, EIF2A, EIF2AK2, EIF2S2, EIF3A, EIF3E, EIF3F, EIF3L, EIF3M, EIF4G2, EIF5A2, EIF5B, ELAVL1, ELF1, ELK3, ELL2, ELOC, ELOVL5, ELP1, EMC2, EML4, ENO1, ENOPH1, ENOX1, ENTPD4, EOLA1, EOLA2, EPAS1, EPHX2, ERAP1, ERCC6, ERGIC2, ERH, ERLEC1, ERN1, ERO1A, ERP44, ESF1, ESYT2, ETAA1, ETHE1, ETS1, EVI2A, EXOC1, EXOC6B, EXOC8, EXOSC1, EXOSC10, EZH2, F5, FAAH2, FAHD2A, FAM107B, FAM110C, FAM117A, FAM120A, FAM124B, FAM13A, FAM161A, FAM162A, FAM171A1, FAM216A, FAM241A, FAM50B, FAM78B, FAM91A1, FANCG, FANCI, FANCL, FANK1, FARSB, FAS, FASTKD2, FASTKD3, FBLN5, FBLN7, FBN1, FBXL16, FBXO15, FBXO22, FBXO25, FBXO28, FBXO45, FBXO46, FBXO5, FBXW2, FDFT1, FDXR, FGF20, FGFR1OP2, FHIP2A, FHIT, FHL2, FIRRM, FKBP3, FLT3LG, FMR1, FN3KRP, FNBP1, FNBP1L, FOXA1, FOXM1, FOXN2, FOXP3, FRA10AC1, FRMD4B, FRYL, FTO, FUBP3, FUNDC1, FXR1, FXYD1, FXYD5, FXYD7, FYB2, FYN, FZD6, G3BP2, GABARAPL2, GABPB1, GADD45A, GADD45B, GADD45G, GALM, GAPDH, GART, GAS2, GATA3, GBP2, GCFC2, GCH1, GCNT1, GCSAM, GDE1, GDPD1, GEM, GFI1, GFM1, GFM2, GFUS, GGNBP2, GHITM, GIMAP2, GIMAP6, GIMAP7, GIPC1, GJB6, GLMN, GLO1, GLRX, GLRX3, GLRX5, GLS, GLT8D1, GMFG, GMNN, GMPR2, GNG10, GNG8, GNPAT, GNPDA2, GNPTAB, GOLGA4, GOLGA5, GOLGA7, GOLGA8A, GOLGB1, GOLM2, GOLPH3, GOLT1B, GORAB, GORASP2, GOT2, GPA33, GPALPP1, GPAM, GPATCH2, GPBP1, GPD1L, GPI, GPKOW, GPR15, GPR155, GPR171, GPR180, GPR19, GPR32, GPR55, GPR6, GPRIN2, GPX7, GRAMD2B, GRB7, GRPEL2, GRSF1, GSKIP, GSPT1, GSTK1, GTF2A2, GTF2E2, GTF2H5, GTF3A, GTF3C3, GTF3C6, GTPBP4, GTPBP8, GTSF1, GYPC, H2AJ, H2AZ1, H2AZ2, HACD4, HADHB, HARBI1, HAUS1, HAUS3, HAUS6, HBS1L, HDAC9, HDHD2, HEATR1, HEBP2, HELLS, HEMK1, HERC4, HERPUD2, HES5, HIBCH, HIGD1A, HIKESHI, HILPDA, HINT1, HKDC1, HLA-A, HLA-C, HLA-G, HLF, HMCN1, HMG20A, HMGB2, HMGCS1, HMGN3, HMGN4, HMGXB4, HMMR, HNRNPC, HNRNPLL, HNRNPR, HOXB2, HOXB3, HOXC10, HP1BP3, HPCAL4, HPGD, HPRT1, HS3ST5, HSF5, HSP90AA1, HSPA14, HSPA4L, HSPA5, HSPD1, HSPH1, HTATIP2, HTATSF1, HTR1E, HUWE1, HYCC1, HYKK, IAH1, IARS1, IARS2, IBTK, ICA1, ICAM2, ICE1, ICE2, ICOS, IDE, IDI1, IDS, IER3IP1, IER5, IFI16, IFI44L, IFITM1, IFRD1, IFT25, IFT80, IGBP1, IGFBP2, IKBKE, IKZF2, IKZF4, IL10RA, IL11RA, IL12RB2, IL17RB, IL1R1, IL2RA, IL2RB, IL32, ILDR2, IMMP2L, IMPA1, INAVA, INPP4B, INPP5F, INSIG1, INTS12, INTS13, INTS6, INTS6L, INTS8, IPCEF1, IPO7, IQGAP2, IRAK1BP1, IREB2, IRF2BP2, ISCA1, ISCU, ISL1, ISOC1, IST1, ISX, ITFG1, ITGA4, ITGB1BP1, ITGB3BP, ITGB7, ITK, ITM2A, ITM2B, ITSN2, IVL, IVNS1ABP, IZUMO4, JAKMIP1, JOSD1, JPT1, JTB, KARS1, KAT2B, KBTBD3, KBTBD6, KBTBD8, KCMF1, KCNK1, KCNMB4, KCTD18, KDM3A, KDM5B, KGD4, KHDC1, KHDC4, KHDRBS1, KIAA1143, KIAA1191, KIAA1671, KICS2, KIF11, KIF14, KIF15, KIF18B, KIF20A, KIF20B, KIF23, KIF2A, KIF2C, KIF3A, KIF3C, KIF5A, KIF5B, KIFAP3, KIZ, KLF10, KLHDC2, KLHDC9, KLHL2, KLHL20, KLHL21, KLHL27, KLHL28, KLHL36, KLHL42, KNL1, KPNA2, KPNA3, KRCC1, KRIT1, KRT10, KRT37, KRT9, KTN1, KYAT1, KYAT3, L2HGDH, LAIR2, LAMTOR3, LAMTOR5, LANCL1, LAPTM4B, LARP1, LARP1B, LAX1, LAYN, LBR, LCE1B, LCK, LCMT1, LCP2, LDHA, LDHB, LDLR, LDLRAP1, LDOC1, LEMD3, LEPROTL1, LETMD1, LGALS3, LGALS3BP, LGALS8, LGMN, LIF, LIMA1, LIME1, LIN7A, LIN7C, LINS1, LIPT1, LMAN1, LMCD1, LNP1, LNPEP, LONRF2, LPAR5, LPAR6, LPXN, LRATD2, LRBA, LRFN3, LRIG1, LRP4, LRPPRC, LRR1, LRRC32, LRRC34, LRRC40, LRRC57, LRRC58, LRRC8B, LSM1, LSM11, LSM5, LSM8, LTA, LTAP1, LTB, LUC7L2, LUC7L3, LY6E, LY75, LYPLA1, LYRM1, LYRM7, LYSMD3, MACC1, MACF1, MACIR, MAD2L1, MAEL, MAF, MAGEA12, MAGEH1, MAGI1, MAL, MALSU1, MAML1, MAP1LC3B, MAP3K7, MAP4K3, MAPDA, MAPK1IP1L, MAPK6, MAPK9, MAST4, MB21D2, MBD2, MBD5, MBIP, MBNL1, MCC, MCL1, MCM4, MCM6, MCTS1, MCUB, MDFIC, MDH1, MDH2, MDM2, MEAF6, MED17, MED4, MEGF6, MEIG1, MEIS2, MELK, MEOX1, METAP1, METAP2, METTL13, METTL23, METTL27, METTL5, METTL9, MEX3C, MFAP1, MFF, MFHAS1, MFSD11, MGAT2, MIB1, MICOS10, MICU2, MIER1, MIF, MINDY3, MINPP1, MITD1, MKI67, MKNK2, MKRN2, MLH1, MLLT11, MLLT3, MMADHC, MMD, MMUT, MOAP1, MORC2, MORC3, MORF4L1, MORF4L2, MOSPD1, MPC2, MPHOSPH10, MPHOSPH9, MPI, MPLKIP, MPZL3, MRI1, MRPL1, MRPL16, MRPL17, MRPL19, MRPL20, MRPL22, MRPL23, MRPL3, MRPL30, MRPL32, MRPL33, MRPL39, MRPL42, MRPL45, MRPL50, MRPL57, MRPS15, MRPS18B, MRPS21, MRPS31, MRPS33, MS4A15, MSH3, MSL3, MSMO1, MT-CO1, MTAP, MTCP1, MTERF2, MTERF3, MTF2, MTFR2, MTHFD2, MTIF2, MTMR6, MTO1, MTR, MTRR, MTX3, MUC19, MXI1, MXRA7, MYB, MYC, MYH10, MYL12B, MYL6B, MYO1G, MYO5C, MYRIP, MZT1, N4BP1, N4BP2, N4BP2L2, NAA35, NAA50, NAB1, NACA, NAE1, NAMPT, NAP1L1, NAP1L2, NAP1L3, NAP1L4, NAP1L5, NAPB, NAPG, NAPSA, NBDY, NBEAL1, NBR1, NCALD, NCAPD2, NCAPG, NCAPG2, NCOA2, NCOA7, NCOR2, NCR3, NDC80, NDFIP1, NDFIP2, NDUFA12, NDUFA13, NDUFA5, NDUFA6, NDUFA8, NDUFAB1, NDUFB1, NDUFB4, NDUFB5, NDUFB6, NDUFB8, NDUFB9, NDUFC1, NDUFS4, NDUFV2, NECAP1, NECTIN3, NEDD9, NEIL3, NEK7, NFAT5, NFATC2IP, NFKBID, NFKBIZ, NFU1, NFX1, NIBAN1, NICN1, NICOL1, NIFK, NIPSNAP1, NLRC3, NMD3, NME7, NMRK1, NMT2, NOA1, NOAZFP, NOB1, NOC3L, NOG, NOL10, NOL7, NOL8, NOP58, NPDC1, NPM1, NPNT, NPTX1, NR2C1, NR4A2, NR4A3, NRN1, NRXN3, NSA2, NSD2, NSD3, NSMCE1, NSMCE2, NSRP1, NSUN6, NT5C2, NT5C3A, NTAN1, NTAQ1, NTHL1, NTRK2, NUDCD2, NUDT21, NUDT5, NUDT6, NUDT7, NUF2, NUP153, NUP35, NUP37, NUP43, NUP50, NUP54, NUP58, NUP62CL, NUP98, NUSAP1, NVL, NYAP2, OBSCN, OCIAD2, OCM2, ODAPH, ODC1, ODF2L, OGFOD1, OLA1, OLAH, OMA1, OPA1, OPN5, OPTN, OR8D1, ORC2, ORC3, ORC4, ORMDL1, OSBPL7, OST4, OSTM1, OTOS, OTUD7B, OXCT1, OXLD1, P2RY10, PABIR1, PABIR2, PABIR3, PABPC1, PABPC3, PAFAH1B3, PAG1, PAICS, PALB2, PAM, PAPOLA, PAQR3, PARPBP, PAXBP1, PBK, PBXIP1, PCDH8, PCED1B, PCGF2, PCLAF, PCMT1, PCMTD2, PCNA, PCNP, PCSK6, PCYOX1L, PDCD10, PDCD2, PDCD6IP, PDCL, PDE12, PDE3B, PDE4D, PDE6B, PDE9A, PDK1, PDP1, PDS5A, PDS5B, PDZD11, PECR, PELI1, PERP, PEX12, PEX16, PEX2, PFDN4, PFKM, PFKP, PGAP1, PGAP3, PGK1, PGM2L1, PHACTR2, PHAX, PHB2, PHC3, PHF10, PHF14, PHF19, PHF6, PHIP, PHLDA1, PHLDA2, PHPT1, PHTF2, PIBF1, PIEZO1, PIGA, PIGF, PIGG, PIGL, PIGM, PIGP, PIGX, PIH1D1, PIK3C2A, PIK3C3, PIK3R3, PIM1, PIM3, PIMREG, PIN1, PIP5K1B, PITPNB, PKD2, PKIA, PKM, PKP4, PLA2G2C, PLCG1, PLCL1, PLCXD2, PLEKHA1, PLEKHG4, PLK4, PLN, PLPBP, PLPP1, PLRG1, PLS1, PM20D1, PMAIP1, PMCH, PMM1, PMPCB, PNISR, PNMA1, PNPLA4, PNPLA8, POC1B, POC5, POLA1, POLB, POLE2, POLH, POLR1D, POLR2B, POLR2K, POLR3GL, POMP, POP4, PPA1, PPA2, PPHLN1, PPID, PPIG, PPIL1, PPIL3, PPIP5K2, PPM1A, PPM1B, PPOX, PPP1CB, PPP1CC, PPP1R12A, PPP1R15B, PPP1R2, PPP1R21, PPP1R2C, PPP2CB, PPP2R3C, PPP2R5C, PPP2R5E, PPP3CB, PPP4R3B, PPP6C, PPTC7, PRDM1, PRDX2, PRDX3, PRELID3B, PRG3, PRG4, PRKACB, PRKAR1A, PRKCH, PRKCI, PRKCQ, PRKRA, PRMT9, PRNP, PROSER1, PRP4K, PRPF18, PRPF38B, PRPF39, PRPF40A, PRPSAP1, PRPSAP2, PRRC1, PSIP1, PSMA1, PSMA2, PSMA5, PSMB1, PSMB2, PSMC2, PSMC6, PSMD14, PSMD6, PSMG1, PSMG2, PTCD2, PTGER1, PTGER2, PTGER3, PTGER4, PTGES3, PTGS2, PTHLH, PTN, PTP4A1, PTPN11, PTPN22, PTPN4, PTPN7, PTPRC, PTPRN2, PTPRR, PTTG1, PUM1, PVRIG, PXDNL, PXMP4, PYHIN1, PYROXD1, R3HDM1, RAB11A, RAB11FIP1, RAB1A, RAB21, RAB28, RAB33A, RAB37, RAB39B, RAB8B, RAC2, RACGAP1, RAD21, RAD23B, RAD50, RALA, RAN, RANBP1, RANBP2, RANBP9, RAP1A, RAP1B, RAP1GDS1, RAPGEF6, RASA1, RASGRP1, RASSF5, RASSF7, RB1CC1, RBBP7, RBBP8, RBCK1, RBFOX1, RBIS, RBKS, RBL2, RBM12, RBM15, RBM18, RBM3, RBM34, RBM7, RBMS3, RBP3, RBPJ, RBPMS, RBSN, RCAN3, RCBTB1, RCBTB2, RCHY1, RCN2, RDH10, RDH11, RECQL, REEP3, RELCH, RELL1, REPS1, RESF1, REV3L, REXO2, RFC1, RFC3, RFC5, RFESD, RFK, RFTN1, RFX7, RFXAP, RGCC, RGS1, RGS5, RHEB, RHNO1, RHOXF1, RIDA, RINT1, RIOK1, RIOK3, RIOX2, RLIG1, RLN1, RLN2, RMP64, RNF11, RNF111, RNF125, RNF145, RNF149, RNF168, RNF19A, RNF20, RNF213, RNF214, RNF32, RNF34, RNF4, RNF6, RNF7, ROCK1, RPA1, RPA2, RPA3, RPAP2, RPF2, RPL10A, RPL12, RPL15, RPL18, RPL19, RPL22, RPL22L1, RPL23A, RPL24, RPL26L1, RPL27, RPL29, RPL3, RPL30, RPL31, RPL32, RPL34, RPL36, RPL36AL, RPL37, RPL39, RPL39L, RPL7, RPLP0, RPP30, RPP40, RPS10, RPS12, RPS14, RPS15A, RPS16, RPS17, RPS18, RPS19, RPS21, RPS23, RPS25, RPS27, RPS27A, RPS27L, RPS4X, RPS6, RPS6KA5, RPS6KB1, RPS7, RRAS2, RRM1, RRM2, RRN3, RRP1B, RSBN1, RSL1D1, RSL24D1, RSRC2, RSU1, RTCA, RTKN2, RTN4, RTRAF, RUVBL1, RWDD1, RWDD3, RXFP2, RYBP, RYR1, S100A10, S100A4, S100A6, S100PBP, S1PR4, SACM1L, SACS, SAE1, SAMD9, SAMHD1, SAMSN1, SARAF, SARNP, SAT1, SCAF8, SCAI, SCAND1, SCFD1, SCOC, SCP2, SCYL2, SDC4, SDE2, SDHD, SDR42E1, SEC23B, SEC24A, SEC24B, SEC31B, SELENOH, SELENOK, SELENOW, SELL, SELP, SELPLG, SEMA4F, SENP6, SERAC1, SERBP1, SERINC1, SERPINA7, SERPINB9, SERPINE2, SERPINI1, SESN1, SETD1B, SF3B1, SF3B6, SFRP1, SFT2D1, SFXN1, SFXN3, SGPP1, SGTB, SH2D1A, SH2D2A, SH3KBP1, SH3PXD2A, SH3YL1, SHMT2, SIAH2, SIM1, SIRPG, SIRT1, SIT1, SKA3, SKAP1, SKIC3, SKIC8, SKP1, SLAIN1, SLBP, SLC12A2, SLC14A1, SLC16A1, SLC16A4, SLC16A9, SLC17A5, SLC1A1, SLC20A1, SLC22A24, SLC25A12, SLC25A15, SLC25A17, SLC25A23, SLC25A24, SLC25A30, SLC25A38, SLC25A46, SLC26A11, SLC26A4, SLC2A3, SLC30A6, SLC35A1, SLC35A3, SLC35B3, SLC35D1, SLC35E3, SLC35F2, SLC35F3, SLC35G2, SLC37A3, SLC39A14, SLC43A1, SLC4A11, SLC4A1AP, SLC4A5, SLC5A3, SLC71A1, SLC7A5, SLCO4A1, SLFN5, SLTM, SMAD2, SMAP1, SMARCE1, SMC3, SMC4, SMCO4, SMIM15, SMIM19, SMIM20, SMIM26, SMNDC1, SMYD2, SMYD3, SNRNP27, SNRPA1, SNRPB2, SNRPD1, SNRPD2, SNRPE, SNRPG, SNW1, SNX5, SNX6, SOCS1, SOCS2, SOCS4, SOD1, SON, SOS1, SOX4, SOX9, SP100, SP4, SPAG16, SPATA7, SPATS2L, SPCS1, SPIN1, SPIN3, SPMIP6, SPOCK2, SPTLC1, SPTY2D1, SREK1IP1, SRGN, SRI, SRP68, SRP72, SRP9, SRPK1, SRRM1, SRSF1, SRSF10, SRSF11, SS18L2, SSBP1, SSR1, SSU72, SSX2IP, ST13, ST8SIA1, STAM, STAMBP, STAMBPL1, STARD4, STAT1, STAT4, STAT5B, STAU1, STAU2, STC2, STIMATE, STING1, STK17B, STK24, STK38, STK38L, STK39, STN1, STOML3, STON1, STRADB, STRAP, STRN3, STT3B, STX16, STX6, STYX, STYXL1, SUB1, SUCLG2, SUGT1, SUMO1, SUMO3, SUMO4, SUN1, SUPT20H, SUPT7L, SURF1, SUSD3, SUV39H2, SVBP, SVIP, SYCP2, SYF2, SYNGAP1, SYT6, SYTL2, SYTL3, TAB2, TAC1, TAF13, TAF2, TAF6, TANK, TATDN1, TAX1BP1, TBC1D15, TBC1D19, TBC1D32, TBC1D4, TBCA, TBCC, TBPL1, TC2N, TCEA1, TCEAL8, TCERG1, TCF12, TCF19, TDP1, TEAD1, TERF2IP, TET1, TEX19, TEX47, TFB1M, TFG, TFRC, TGDS, TGFBR1, THEM4, THEM6, THOC2, THOC7, THUMPD1, THUMPD2, THYN1, TIA1, TIAL1, TIAM1, TIGD2, TIGIT, TIMM17A, TIMM29, TIPARP, TIPIN, TIPRL, TJP2, TLCD5, TLNRD1, TM2D1, TM2D3, TM9SF3, TMA7, TMBIM4, TMCO1, TMED5, TMED8, TMEM106C, TMEM121, TMEM123, TMEM126A, TMEM126B, TMEM14A, TMEM14B, TMEM14C, TMEM161B, TMEM167B, TMEM169, TMEM182, TMEM200A, TMEM225B, TMEM230, TMEM237, TMEM243, TMEM245, TMEM25, TMEM258, TMEM263, TMEM267, TMEM272, TMEM273, TMEM41B, TMEM59, TMEM60, TMEM63A, TMEM64, TMEM65, TMEM69, TMF1, TMOD3, TMPO, TMPRSS11B, TMPRSS3, TMPRSS6, TMSB10, TMTC4, TMX1, TMX3, TMX4, TNF, TNFAIP3, TNFAIP8, TNFRSF11A, TNFRSF1B, TNFRSF25, TNFRSF4, TNFRSF9, TOB1, TOMM20, TOP2A, TOP2B, TOPBP1, TOR1AIP1, TOX, TP53INP1, TPGS2, TPI1, TPM3, TPP1, TPRKB, TPX2, TRADD, TRAF1, TRAF3IP3, TRAK2, TRAM1, TRAP1, TRAPPC8, TRAT1, TRIM22, TRIM32, TRIM37, TRIM52, TRIM59, TRIM66, TRIM69, TRIM71, TRIP13, TRMT10A, TRMT10B, TRMT11, TRMT13, TRMT5, TRPC1, TSHR, TSHZ2, TSLIG1, TSLIG3A, TSNAX, TSPAN18, TSPAN31, TSPAN5, TSPYL4, TTC14, TTC32, TTC39C, TTF1, TTF2, TTK, TTLL7, TUBG2, TUSC3, TWIST1, TXK, TXNDC12, TXNDC15, TXNDC17, TXNDC9, TXNL1, TXNL4A, TYMS, U2SURP, UBA2, UBA3, UBAP2, UBASH3A, UBB, UBC, UBE2B, UBE2D2, UBE2D3, UBE2K, UBE2N, UBE2NL, UBE2Q1, UBE2Q2, UBE2T, UBE2V2, UBE4A, UBL3, UBL5, UBLCP1, UBQLN1, UBQLN2, UBR1, UBR5, UCHL3, UCHL5, UEVLD, UFC1, UFD1, UFL1, UGP2, UHMK1, UHRF2, UNC13C, UPF3A, UPK1A, UPRT, UQCR11, UQCRB, UQCRC2, UQCRFS1, URI1, USP1, USP12, USP14, USP16, USP20, USP38, USP47, USP48, USP9X, UTP15, UTP18, UTS2, UVSSA, UXS1, VAMP1, VAMP4, VAMP7, VAPA, VBP1, VCF1, VCPKMT, VDAC1, VDAC2, VDAC3, VDR, VEZT, VIM, VMA21, VPS13A, VPS26A, VPS54, VRK1, VSIG1, WARS2, WASHC3, WBP11, WDFY1, WDR1, WDR26, WDR3, WDR54, WDR82, WEE1, WHRN, WIPF1, WWP1, XIAP, XPC, XPO1, XPOT, XRCC5, XTBD1, YARS1, YEATS4, YES1, YIPF5, YIPF6, YLPM1, YME1L1, YPEL2, YPEL5, YTHDF2, YTHDF3, YWHAB, YWHAG, YWHAQ, YY1AP1, ZAP70, ZBED2, ZBTB1, ZBTB11, ZBTB2, ZBTB24, ZBTB25, ZBTB32, ZC2HC1A, ZC3H12C, ZC3H12D, ZC3H13, ZC3H14, ZC3H15, ZC3H6, ZC3H7A, ZC3HAV1L, ZCCHC18, ZCCHC9, ZCRB1, ZDBF2, ZDHHC2, ZDHHC23, ZDHHC6, ZFAND1, ZFAND5, ZFC3H1, ZFP30, ZFP36L1, ZFP69B, ZFP90, ZG16B, ZKSCAN1, ZMAT3, ZNF101, ZNF140, ZNF143, ZNF146, ZNF18, ZNF207, ZNF267, ZNF275, ZNF277, ZNF280C, ZNF281, ZNF282, ZNF292, ZNF30, ZNF382, ZNF404, ZNF423, ZNF507, ZNF512B, ZNF519, ZNF529, ZNF569, ZNF664, ZNF700, ZNF706, ZNF721, ZNF765, ZNF776, ZNF792, ZNF83, ZNF831, ZNF84, ZNF862, ZNHIT3, ZP4, ZRANB2, ZSCAN9, ZUP1, ZWINT

Column: Table_1.xlsx-Table_S4-Supplementary_Table_4_List_of_74_Tregs-specific_mRNAs_associated_with_prostate_cancer
Caption: Miao et al. (25). The list of these immunotherapy response datasets is displayed in **Table S1**  Click here for additional data file
Genes (74): ARID5B, ASF1A, AZIN1, BABAM2, BCL10, BKGD, BTG1, CCNB2, CCNI, CCR10, CD69, CEP55, CETN3, CHEK1, CLDND1, CLN5, CUL3, DNAAF4, DTL, DUSP4, DUSP5, E2F2, EGR1, ELL2, ELOVL5, EML4, FGFR1OP2, GPATCH2, GSPT1, INPP4B, JAKMIP1, KBTBD6, KIF5A, KLF10, MAF, MELK, MEOX1, MFAP1, MKI67, MRPL50, MYB, NFKBIZ, NMT2, NR4A2, PABPC1, PCLAF, PDE3B, PELI1, PGAP1, PMAIP1, PRDM1, RAB39B, RGS1, RRM2, SELENOH, SLC2A3, SLC5A3, SOCS2, SOS1, STAT1, STK17B, TMEM41B, TMPRSS3, TOP2A, TPP1, TRAF3IP3, TYMS, UBE2D3, WIPF1, YIPF5, YME1L1, ZBTB24, ZNF140, ZNF207

Column: Table_1.xlsx-Table_S5-Supplementary_Table_5_List_of_18_mRNAs_significantly_associated_with_recurrence-free_survival_RFS_of_prostate_cancer
Caption: Miao et al. (25). The list of these immunotherapy response datasets is displayed in **Table S1**  Click here for additional data file
Genes (18): BKGD, CCNB2, CEP55, CHEK1, CLN5, DTL, E2F2, EGR1, KBTBD6, MELK, MKI67, PCLAF, PGAP1, RRM2, SOCS2, TOP2A, TPP1, TYMS

Column: Table_1.xlsx-Table_S6-Unnamed_1
Caption: Miao et al. (25). The list of these immunotherapy response datasets is displayed in **Table S1**  Click here for additional data file
Genes (5): BKGD, EGR1, RRM2, SOCS2, TPP1
